Paper: PMC9986671 (part 21 of 57)
Source: Rummagene, which extracts columns of genes from supplementary tables. Genes are given as human symbols even where the study used another organism, and not in the table's order.

Column: 41598_2023_30892_MOESM3_ESM.xlsx-GSE5281-Unnamed_1427
Caption: infection (Fig. 1a and Supplementary 1). Pathway Analysis of upregulated genes showed AGE-RAGE and p5**3**  Supplementary Information 3
Genes (7): CNIH4 FEN1 LRPPRC MRPL39 RHBDD3 SERINC5 SNRPE

Column: 41598_2023_30892_MOESM3_ESM.xlsx-GSE5281-Unnamed_1428
Caption: infection (Fig. 1a and Supplementary 1). Pathway Analysis of upregulated genes showed AGE-RAGE and p5**3**  Supplementary Information 3
Genes (7): FASTKD3 PIGZ RHBDD2 RNF146 RNF187 SLC26A6 TCTA

Column: 41598_2023_30892_MOESM3_ESM.xlsx-GSE5281-Unnamed_1429
Caption: infection (Fig. 1a and Supplementary 1). Pathway Analysis of upregulated genes showed AGE-RAGE and p5**3**  Supplementary Information 3
Genes (7): DIDO1 DNAAF11 FIG4 IDH2 SREK1 TSLIG1 WRAP53

Column: 41598_2023_30892_MOESM3_ESM.xlsx-GSE5281-Unnamed_1430
Caption: infection (Fig. 1a and Supplementary 1). Pathway Analysis of upregulated genes showed AGE-RAGE and p5**3**  Supplementary Information 3
Genes (7): ADNP DUSP16 EFCAB6 MORN1 RSPRY1 SREK1IP1 WDR1

Column: 41598_2023_30892_MOESM3_ESM.xlsx-GSE5281-Unnamed_1431
Caption: infection (Fig. 1a and Supplementary 1). Pathway Analysis of upregulated genes showed AGE-RAGE and p5**3**  Supplementary Information 3
Genes (7): EIF2S2 MORN4 MRPL34 PAGR1 PRMT6 SNRPC WDR3

Column: 41598_2023_30892_MOESM3_ESM.xlsx-GSE5281-Unnamed_1432
Caption: infection (Fig. 1a and Supplementary 1). Pathway Analysis of upregulated genes showed AGE-RAGE and p5**3**  Supplementary Information 3
Genes (7): CEP164 CHMP2B DUSP12 EFCAB7 PRMT7 RLIM SNRPA

Column: 41598_2023_30892_MOESM3_ESM.xlsx-GSE5281-Unnamed_1433
Caption: infection (Fig. 1a and Supplementary 1). Pathway Analysis of upregulated genes showed AGE-RAGE and p5**3**  Supplementary Information 3
Genes (7): AMD1 LETM2 PI4KA PPP6C PRMT3 SNRPB ZNF573

Column: 41598_2023_30892_MOESM3_ESM.xlsx-GSE5281-Unnamed_1434
Caption: infection (Fig. 1a and Supplementary 1). Pathway Analysis of upregulated genes showed AGE-RAGE and p5**3**  Supplementary Information 3
Genes (7): ANKRD39 EDRF1 FAM114A2 LRP12 SART1 UCHL5 WASHC3

Column: 41598_2023_30892_MOESM3_ESM.xlsx-GSE5281-Unnamed_1435
Caption: infection (Fig. 1a and Supplementary 1). Pathway Analysis of upregulated genes showed AGE-RAGE and p5**3**  Supplementary Information 3
Genes (7): BMPR1A CLSTN1 MRPL40 OPA1 RAD51D WDR7 YBEY

Column: 41598_2023_30892_MOESM3_ESM.xlsx-GSE5281-Unnamed_1436
Caption: infection (Fig. 1a and Supplementary 1). Pathway Analysis of upregulated genes showed AGE-RAGE and p5**3**  Supplementary Information 3
Genes (7): CCDC50 EIF2B4 KDM5A NKRF POC5 RNF19B SIN3A

Column: 41598_2023_30892_MOESM3_ESM.xlsx-GSE5281-Unnamed_1437
Caption: infection (Fig. 1a and Supplementary 1). Pathway Analysis of upregulated genes showed AGE-RAGE and p5**3**  Supplementary Information 3
Genes (5): CCDC14 IDH3A KDM5B NME7 SH3BGRL3

Column: 41598_2023_30892_MOESM3_ESM.xlsx-GSE5281-Unnamed_1438
Caption: infection (Fig. 1a and Supplementary 1). Pathway Analysis of upregulated genes showed AGE-RAGE and p5**3**  Supplementary Information 3
Genes (7): ABHD12 CCDC51 CTBS FASTKD5 METTL18 PHKB SOWAHC

Column: 41598_2023_30892_MOESM3_ESM.xlsx-GSE5281-Unnamed_1439
Caption: infection (Fig. 1a and Supplementary 1). Pathway Analysis of upregulated genes showed AGE-RAGE and p5**3**  Supplementary Information 3
Genes (7): CBY1 MAEA PDCD6IP PLEKHG2 SP100 TRAPPC9 UPF2

Column: 41598_2023_30892_MOESM3_ESM.xlsx-GSE5281-Unnamed_1440
Caption: infection (Fig. 1a and Supplementary 1). Pathway Analysis of upregulated genes showed AGE-RAGE and p5**3**  Supplementary Information 3
Genes (6): DFFA HMGCS1 SLC7A6OS TOMM40 TRAF7 ZNF566

Column: 41598_2023_30892_MOESM3_ESM.xlsx-GSE5281-Unnamed_1441
Caption: infection (Fig. 1a and Supplementary 1). Pathway Analysis of upregulated genes showed AGE-RAGE and p5**3**  Supplementary Information 3
Genes (7): ATP5MC2 BPGM DALRD3 GPR37 REEP5 RPS10-NUDT3 ZNF562

Column: 41598_2023_30892_MOESM3_ESM.xlsx-GSE5281-Unnamed_1442
Caption: infection (Fig. 1a and Supplementary 1). Pathway Analysis of upregulated genes showed AGE-RAGE and p5**3**  Supplementary Information 3
Genes (7): CCSAP KIAA0753 P4HA1 PKM RPL37A YBX3 ZNF561

Column: 41598_2023_30892_MOESM3_ESM.xlsx-GSE5281-Unnamed_1443
Caption: infection (Fig. 1a and Supplementary 1). Pathway Analysis of upregulated genes showed AGE-RAGE and p5**3**  Supplementary Information 3
Genes (7): ATP5MC1 EIF4E2 MZT2B PNISR RSL24D1 SHOC2 TFDP2

Column: 41598_2023_30892_MOESM3_ESM.xlsx-GSE5281-Unnamed_1444
Caption: infection (Fig. 1a and Supplementary 1). Pathway Analysis of upregulated genes showed AGE-RAGE and p5**3**  Supplementary Information 3
Genes (7): DIDO1 HS2ST1 LCMT2 POLR1A PPTC7 PSMA5 SMARCD2

Column: 41598_2023_30892_MOESM3_ESM.xlsx-GSE5281-Unnamed_1445
Caption: infection (Fig. 1a and Supplementary 1). Pathway Analysis of upregulated genes showed AGE-RAGE and p5**3**  Supplementary Information 3
Genes (7): AIP FLCN LCMT1 MZT2A POLR1B RPE WDR1

Column: 41598_2023_30892_MOESM3_ESM.xlsx-GSE5281-Unnamed_1446
Caption: infection (Fig. 1a and Supplementary 1). Pathway Analysis of upregulated genes showed AGE-RAGE and p5**3**  Supplementary Information 3
Genes (6): ADPGK MBLAC1 POLR1D PPP2R5E RANBP1 WBP4

Column: 41598_2023_30892_MOESM3_ESM.xlsx-GSE5281-Unnamed_1447
Caption: infection (Fig. 1a and Supplementary 1). Pathway Analysis of upregulated genes showed AGE-RAGE and p5**3**  Supplementary Information 3
Genes (7): CCDC47 CTDNEP1 MBLAC2 MTFR1 PUS7L REPIN1 SNAPC3

Column: 41598_2023_30892_MOESM3_ESM.xlsx-GSE5281-Unnamed_1448
Caption: infection (Fig. 1a and Supplementary 1). Pathway Analysis of upregulated genes showed AGE-RAGE and p5**3**  Supplementary Information 3
Genes (6): AMD1 H2AZ1 MRPL51 NUCLEOLIN RAB1A TRIP12

Column: 41598_2023_30892_MOESM3_ESM.xlsx-GSE5281-Unnamed_1449
Caption: infection (Fig. 1a and Supplementary 1). Pathway Analysis of upregulated genes showed AGE-RAGE and p5**3**  Supplementary Information 3
Genes (7): AP1G1 AP3M1 H2AX PLEKHH2 PRPF31 PSMA1 ZNF559

Column: 41598_2023_30892_MOESM3_ESM.xlsx-GSE5281-Unnamed_1450
Caption: infection (Fig. 1a and Supplementary 1). Pathway Analysis of upregulated genes showed AGE-RAGE and p5**3**  Supplementary Information 3
Genes (7): ERP29 FZR1 H2AZ2 PLEKHH3 SNRNP70 TMEM106C TOMM5

Column: 41598_2023_30892_MOESM3_ESM.xlsx-GSE5281-Unnamed_1451
Caption: infection (Fig. 1a and Supplementary 1). Pathway Analysis of upregulated genes showed AGE-RAGE and p5**3**  Supplementary Information 3
Genes (6): ATP5PB EIPR1 HIRIP3 IDH3B TOMM6 ZNF239

Column: 41598_2023_30892_MOESM3_ESM.xlsx-GSE5281-Unnamed_1452
Caption: infection (Fig. 1a and Supplementary 1). Pathway Analysis of upregulated genes showed AGE-RAGE and p5**3**  Supplementary Information 3
Genes (6): EIF2B1 GOLT1B MSTO1 PHPT1 RBBP4 TRAPPC6B

Column: 41598_2023_30892_MOESM3_ESM.xlsx-GSE5281-Unnamed_1453
Caption: infection (Fig. 1a and Supplementary 1). Pathway Analysis of upregulated genes showed AGE-RAGE and p5**3**  Supplementary Information 3
Genes (7): GLYR1 IDH3A PIGF POLR2I PUF60 RFT1 TOMM22

Column: 41598_2023_30892_MOESM3_ESM.xlsx-GSE5281-Unnamed_1454
Caption: infection (Fig. 1a and Supplementary 1). Pathway Analysis of upregulated genes showed AGE-RAGE and p5**3**  Supplementary Information 3
Genes (7): DCAF10 EFTUD2 KANK1 PFDN4 RFC2 SEC11A ZNF551

Column: 41598_2023_30892_MOESM3_ESM.xlsx-GSE5281-Unnamed_1455
Caption: infection (Fig. 1a and Supplementary 1). Pathway Analysis of upregulated genes showed AGE-RAGE and p5**3**  Supplementary Information 3
Genes (6): CHCHD5 FAM219B MTREX POLR2K UGGT2 ZNF518B

Column: 41598_2023_30892_MOESM3_ESM.xlsx-GSE5281-Unnamed_1456
Caption: infection (Fig. 1a and Supplementary 1). Pathway Analysis of upregulated genes showed AGE-RAGE and p5**3**  Supplementary Information 3
Genes (7): BPGM CHCHD2 CUL5 SEC11C SRRT UGGT1 VAC14

Column: 41598_2023_30892_MOESM3_ESM.xlsx-GSE5281-Unnamed_1457
Caption: infection (Fig. 1a and Supplementary 1). Pathway Analysis of upregulated genes showed AGE-RAGE and p5**3**  Supplementary Information 3
Genes (7): BRAT1 DCAF13 FECH MLXIP MRPL57 PKM POGZ

Column: 41598_2023_30892_MOESM3_ESM.xlsx-GSE5281-Unnamed_1458
Caption: infection (Fig. 1a and Supplementary 1). Pathway Analysis of upregulated genes showed AGE-RAGE and p5**3**  Supplementary Information 3
Genes (7): ETFDH POLR1A PPIL1 RPL35A TMEM272 TMEM70 TSC2

Column: 41598_2023_30892_MOESM3_ESM.xlsx-GSE5281-Unnamed_1459
Caption: infection (Fig. 1a and Supplementary 1). Pathway Analysis of upregulated genes showed AGE-RAGE and p5**3**  Supplementary Information 3
Genes (7): CUL4A GLO1 MAU2 PET117 POLR1D RNGTT SELENOW

Column: 41598_2023_30892_MOESM3_ESM.xlsx-GSE5281-Unnamed_1460
Caption: infection (Fig. 1a and Supplementary 1). Pathway Analysis of upregulated genes showed AGE-RAGE and p5**3**  Supplementary Information 3
Genes (6): EIPR1 GGA2 IDH3G KLF7 LEPROTL1 RPL7L1

Column: 41598_2023_30892_MOESM3_ESM.xlsx-GSE5281-Unnamed_1461
Caption: infection (Fig. 1a and Supplementary 1). Pathway Analysis of upregulated genes showed AGE-RAGE and p5**3**  Supplementary Information 3
Genes (7): ARPC4-TTLL3 CUL2 GGA1 KRR1 MAPK6 MARCKS TIPRL

Column: 41598_2023_30892_MOESM3_ESM.xlsx-GSE5281-Unnamed_1462
Caption: infection (Fig. 1a and Supplementary 1). Pathway Analysis of upregulated genes showed AGE-RAGE and p5**3**  Supplementary Information 3
Genes (6): ABHD5 ANXA2R ISCU KLF6 NCKAP5L NSL1

Column: 41598_2023_30892_MOESM3_ESM.xlsx-GSE5281-Unnamed_1463
Caption: infection (Fig. 1a and Supplementary 1). Pathway Analysis of upregulated genes showed AGE-RAGE and p5**3**  Supplementary Information 3
Genes (6): IMPDH2 JPT1 KLC1 LMF2 STK4 TCOF1

Column: 41598_2023_30892_MOESM3_ESM.xlsx-GSE5281-Unnamed_1464
Caption: infection (Fig. 1a and Supplementary 1). Pathway Analysis of upregulated genes showed AGE-RAGE and p5**3**  Supplementary Information 3
Genes (7): CEP152 DPP3 GTF2E1 KLF9 POLR2B TMEM65 WEE1

Column: 41598_2023_30892_MOESM3_ESM.xlsx-GSE5281-Unnamed_1465
Caption: infection (Fig. 1a and Supplementary 1). Pathway Analysis of upregulated genes showed AGE-RAGE and p5**3**  Supplementary Information 3
Genes (7): ESF1 FAM167A MINDY3 POLR2C RLF TMEM68 TPRKB

Column: 41598_2023_30892_MOESM3_ESM.xlsx-GSE5281-Unnamed_1466
Caption: infection (Fig. 1a and Supplementary 1). Pathway Analysis of upregulated genes showed AGE-RAGE and p5**3**  Supplementary Information 3
Genes (5): CKLF DPP8 FBXL17 HAS3 RAB28

Column: 41598_2023_30892_MOESM3_ESM.xlsx-GSE5281-Unnamed_1467
Caption: infection (Fig. 1a and Supplementary 1). Pathway Analysis of upregulated genes showed AGE-RAGE and p5**3**  Supplementary Information 3
Genes (7): AK9 ASCC3 MEF2D POLR3A TDRKH TMEM127 TRMT61B

Column: 41598_2023_30892_MOESM3_ESM.xlsx-GSE5281-Unnamed_1468
Caption: infection (Fig. 1a and Supplementary 1). Pathway Analysis of upregulated genes showed AGE-RAGE and p5**3**  Supplementary Information 3
Genes (7): BAG4 DPP9 MAPKBP1 METAP2 SEC11A SRSF10 VAPA

Column: 41598_2023_30892_MOESM3_ESM.xlsx-GSE5281-Unnamed_1469
Caption: infection (Fig. 1a and Supplementary 1). Pathway Analysis of upregulated genes showed AGE-RAGE and p5**3**  Supplementary Information 3
Genes (6): ADSS2 ARL6IP1 HMBOX1 NKTR PSAT1 TMEM128

Column: 41598_2023_30892_MOESM3_ESM.xlsx-GSE5281-Unnamed_1470
Caption: infection (Fig. 1a and Supplementary 1). Pathway Analysis of upregulated genes showed AGE-RAGE and p5**3**  Supplementary Information 3
Genes (6): ATP6V1H NACC1 POLR2L POLR3H SOX4 TRMT10C

Column: 41598_2023_30892_MOESM3_ESM.xlsx-GSE5281-Unnamed_1471
Caption: infection (Fig. 1a and Supplementary 1). Pathway Analysis of upregulated genes showed AGE-RAGE and p5**3**  Supplementary Information 3
Genes (7): AGFG2 ESD PPIL1 PSMD9 SNRNP48 SUDS3 USP9X

Column: 41598_2023_30892_MOESM3_ESM.xlsx-GSE5281-Unnamed_1472
Caption: infection (Fig. 1a and Supplementary 1). Pathway Analysis of upregulated genes showed AGE-RAGE and p5**3**  Supplementary Information 3
Genes (7): ABL1 ARL6IP6 ASCC1 CCDC66 LRRC20 PSMD5 ZC3H13

Column: 41598_2023_30892_MOESM3_ESM.xlsx-GSE5281-Unnamed_1473
Caption: infection (Fig. 1a and Supplementary 1). Pathway Analysis of upregulated genes showed AGE-RAGE and p5**3**  Supplementary Information 3
Genes (7): ABT1 ATP6V1D KRR1 MEF2A POLR3K SAFB2 TMEM60

Column: 41598_2023_30892_MOESM3_ESM.xlsx-GSE5281-Unnamed_1474
Caption: infection (Fig. 1a and Supplementary 1). Pathway Analysis of upregulated genes showed AGE-RAGE and p5**3**  Supplementary Information 3
Genes (6): ABL2 AQR TMCO6 TNRC6B WDHD1 ZC3H15

Column: 41598_2023_30892_MOESM3_ESM.xlsx-GSE5281-Unnamed_1475
Caption: infection (Fig. 1a and Supplementary 1). Pathway Analysis of upregulated genes showed AGE-RAGE and p5**3**  Supplementary Information 3
Genes (6): ACBD5 CMC2 FABP5 ISCA2 TPRKB ZNF544

Column: 41598_2023_30892_MOESM3_ESM.xlsx-GSE5281-Unnamed_1476
Caption: infection (Fig. 1a and Supplementary 1). Pathway Analysis of upregulated genes showed AGE-RAGE and p5**3**  Supplementary Information 3
Genes (7): ASPSCR1 FBXL17 MTURN PANK2 PSMC4 RFX1 TOR1A

Column: 41598_2023_30892_MOESM3_ESM.xlsx-GSE5281-Unnamed_1477
Caption: infection (Fig. 1a and Supplementary 1). Pathway Analysis of upregulated genes showed AGE-RAGE and p5**3**  Supplementary Information 3
Genes (6): BFAR CEP350 FABP6 FBXL18 ISCA1 MRPS18C

Column: 41598_2023_30892_MOESM3_ESM.xlsx-GSE5281-Unnamed_1478
Caption: infection (Fig. 1a and Supplementary 1). Pathway Analysis of upregulated genes showed AGE-RAGE and p5**3**  Supplementary Information 3
Genes (7): DNAJC14 GLMN GOPC PANK3 POLR3B PSME3 RRAGA

Column: 41598_2023_30892_MOESM3_ESM.xlsx-GSE5281-Unnamed_1479
Caption: infection (Fig. 1a and Supplementary 1). Pathway Analysis of upregulated genes showed AGE-RAGE and p5**3**  Supplementary Information 3
Genes (7): CISD2 COX7A2L LSM1 NMRAL1 PSME1 VAPA ZBTB24

Column: 41598_2023_30892_MOESM3_ESM.xlsx-GSE5281-Unnamed_1480
Caption: infection (Fig. 1a and Supplementary 1). Pathway Analysis of upregulated genes showed AGE-RAGE and p5**3**  Supplementary Information 3
Genes (7): CBLB NR4A2 PDE12 PIM1 RAB14 RITA1 UQCRC2

Column: 41598_2023_30892_MOESM3_ESM.xlsx-GSE5281-Unnamed_1481
Caption: infection (Fig. 1a and Supplementary 1). Pathway Analysis of upregulated genes showed AGE-RAGE and p5**3**  Supplementary Information 3
Genes (7): BTBD7 KIF18B PNN POLR3C SH3GLB2 XRN2 ZNF277

Column: 41598_2023_30892_MOESM3_ESM.xlsx-GSE5281-Unnamed_1482
Caption: infection (Fig. 1a and Supplementary 1). Pathway Analysis of upregulated genes showed AGE-RAGE and p5**3**  Supplementary Information 3
Genes (7): ATG16L1 GUF1 KAT5 MRPL19 RAB18 SLC38A1 TVP23B

Column: 41598_2023_30892_MOESM3_ESM.xlsx-GSE5281-Unnamed_1483
Caption: infection (Fig. 1a and Supplementary 1). Pathway Analysis of upregulated genes showed AGE-RAGE and p5**3**  Supplementary Information 3
Genes (7): AGTPBP1 FLAD1 MAN2B2 MRPL16 POLR3G TOR1B VDAC3

Column: 41598_2023_30892_MOESM3_ESM.xlsx-GSE5281-Unnamed_1484
Caption: infection (Fig. 1a and Supplementary 1). Pathway Analysis of upregulated genes showed AGE-RAGE and p5**3**  Supplementary Information 3
Genes (7): ANAPC7 LSM3 MYNN NFKBIB PPP2R1A SNRNP48 WDPCP

Column: 41598_2023_30892_MOESM3_ESM.xlsx-GSE5281-Unnamed_1485
Caption: infection (Fig. 1a and Supplementary 1). Pathway Analysis of upregulated genes showed AGE-RAGE and p5**3**  Supplementary Information 3
Genes (7): AURKAIP1 CNOT4 NCAPG PPIL3 RPL36AL UBALD1 USP36

Column: 41598_2023_30892_MOESM3_ESM.xlsx-GSE5281-Unnamed_1486
Caption: infection (Fig. 1a and Supplementary 1). Pathway Analysis of upregulated genes showed AGE-RAGE and p5**3**  Supplementary Information 3
Genes (6): CUTA FTH1 MRPL17 NSFL1C SCYL3 SLC9A2

Column: 41598_2023_30892_MOESM3_ESM.xlsx-GSE5281-Unnamed_1487
Caption: infection (Fig. 1a and Supplementary 1). Pathway Analysis of upregulated genes showed AGE-RAGE and p5**3**  Supplementary Information 3
Genes (6): COPS7B DOCK4 ISCA1 KAT7 MAPKAPK3 RCAN1

Column: 41598_2023_30892_MOESM3_ESM.xlsx-GSE5281-Unnamed_1488
Caption: infection (Fig. 1a and Supplementary 1). Pathway Analysis of upregulated genes showed AGE-RAGE and p5**3**  Supplementary Information 3
Genes (7): CNOT6 FRMD8 MRPL12 PPP2R2A SEPHS2 TMEM101 ZNF875

Column: 41598_2023_30892_MOESM3_ESM.xlsx-GSE5281-Unnamed_1489
Caption: infection (Fig. 1a and Supplementary 1). Pathway Analysis of upregulated genes showed AGE-RAGE and p5**3**  Supplementary Information 3
Genes (7): DMAC2 LSM7 MRPL13 MRTO4 PNN SLC38A12 UQCC5

Column: 41598_2023_30892_MOESM3_ESM.xlsx-GSE5281-Unnamed_1490
Caption: infection (Fig. 1a and Supplementary 1). Pathway Analysis of upregulated genes showed AGE-RAGE and p5**3**  Supplementary Information 3
Genes (7): ANAPC5 CDK7 HIBCH KAT5 MAOA TINF2 ZNF266

Column: 41598_2023_30892_MOESM3_ESM.xlsx-GSE5281-Unnamed_1491
Caption: infection (Fig. 1a and Supplementary 1). Pathway Analysis of upregulated genes showed AGE-RAGE and p5**3**  Supplementary Information 3
Genes (7): CYP2U1 GON4L JAGN1 PPP2R1A SQSTM1 TMTC3 ZNF260

Column: 41598_2023_30892_MOESM3_ESM.xlsx-GSE5281-Unnamed_1492
Caption: infection (Fig. 1a and Supplementary 1). Pathway Analysis of upregulated genes showed AGE-RAGE and p5**3**  Supplementary Information 3
Genes (6): CNOT1 DGUOK LRRC58 MRPL21 RPL36AL USP42

Column: 41598_2023_30892_MOESM3_ESM.xlsx-GSE5281-Unnamed_1493
Caption: infection (Fig. 1a and Supplementary 1). Pathway Analysis of upregulated genes showed AGE-RAGE and p5**3**  Supplementary Information 3
Genes (7): CNOT2 EIF1 FTH1 LRRC59 PTDSS2 SUCLG2 TRNAU1AP

Column: 41598_2023_30892_MOESM3_ESM.xlsx-GSE5281-Unnamed_1494
Caption: infection (Fig. 1a and Supplementary 1). Pathway Analysis of upregulated genes showed AGE-RAGE and p5**3**  Supplementary Information 3
Genes (6): CNOT3 DDX19B DENR EIF5 MAP4 SUCLG1

Column: 41598_2023_30892_MOESM3_ESM.xlsx-GSE5281-Unnamed_1495
Caption: infection (Fig. 1a and Supplementary 1). Pathway Analysis of upregulated genes showed AGE-RAGE and p5**3**  Supplementary Information 3
Genes (7): CHMP6 DCUN1D4 H3C2 KAT7 TADA1 TDP1 UBFD1

Column: 41598_2023_30892_MOESM3_ESM.xlsx-GSE5281-Unnamed_1496
Caption: infection (Fig. 1a and Supplementary 1). Pathway Analysis of upregulated genes showed AGE-RAGE and p5**3**  Supplementary Information 3
Genes (7): BANP HNRNPLL MCPH1 PSMG1 RNF181 SEPHS2 THEM6

Column: 41598_2023_30892_MOESM3_ESM.xlsx-GSE5281-Unnamed_1497
Caption: infection (Fig. 1a and Supplementary 1). Pathway Analysis of upregulated genes showed AGE-RAGE and p5**3**  Supplementary Information 3
Genes (6): CHMP5 NUS1 PIGN RAD9B SIL1 SLC38A2

Column: 41598_2023_30892_MOESM3_ESM.xlsx-GSE5281-Unnamed_1498
Caption: infection (Fig. 1a and Supplementary 1). Pathway Analysis of upregulated genes showed AGE-RAGE and p5**3**  Supplementary Information 3
Genes (7): DMAC2 DTNA EIF4G3 PIGP USP16 ZBTB10 ZNHIT3

Column: 41598_2023_30892_MOESM3_ESM.xlsx-GSE5281-Unnamed_1499
Caption: infection (Fig. 1a and Supplementary 1). Pathway Analysis of upregulated genes showed AGE-RAGE and p5**3**  Supplementary Information 3
Genes (6): B3GALT6 EIF4G2 ESCO1 MRPL36 POLDIP2 TNRC18

Column: 41598_2023_30892_MOESM3_ESM.xlsx-GSE5281-Unnamed_1500
Caption: infection (Fig. 1a and Supplementary 1). Pathway Analysis of upregulated genes showed AGE-RAGE and p5**3**  Supplementary Information 3
Genes (6): LY75-CD302 TINF2 TM2D1 TMEM53 TP53BP1 WRAP53

Column: 41598_2023_30892_MOESM3_ESM.xlsx-GSE5281-Unnamed_1501
Caption: infection (Fig. 1a and Supplementary 1). Pathway Analysis of upregulated genes showed AGE-RAGE and p5**3**  Supplementary Information 3
Genes (7): CCT6A MRPL34 POR QKI RNF10 USP11 ZRANB3

Column: 41598_2023_30892_MOESM3_ESM.xlsx-GSE5281-Unnamed_1502
Caption: infection (Fig. 1a and Supplementary 1). Pathway Analysis of upregulated genes showed AGE-RAGE and p5**3**  Supplementary Information 3
Genes (7): GGCT GMPR2 KARS1 MRPL42 PYCR1 SFT2D3 STAG1

Column: 41598_2023_30892_MOESM3_ESM.xlsx-GSE5281-Unnamed_1503
Caption: infection (Fig. 1a and Supplementary 1). Pathway Analysis of upregulated genes showed AGE-RAGE and p5**3**  Supplementary Information 3
Genes (6): BRK1 C2CD2L CCDC88C EDRF1 POMP TMEM17

Column: 41598_2023_30892_MOESM3_ESM.xlsx-GSE5281-Unnamed_1504
Caption: infection (Fig. 1a and Supplementary 1). Pathway Analysis of upregulated genes showed AGE-RAGE and p5**3**  Supplementary Information 3
Genes (7): ANP32E CD320 DCUN1D5 LMBR1 NAGPA RGCC TM2D3

Column: 41598_2023_30892_MOESM3_ESM.xlsx-GSE5281-Unnamed_1505
Caption: infection (Fig. 1a and Supplementary 1). Pathway Analysis of upregulated genes showed AGE-RAGE and p5**3**  Supplementary Information 3
Genes (7): MRPL40 MYL12B PAGR1 PIN4 TOB1 TOP2A TYW2

Column: 41598_2023_30892_MOESM3_ESM.xlsx-GSE5281-Unnamed_1506
Caption: infection (Fig. 1a and Supplementary 1). Pathway Analysis of upregulated genes showed AGE-RAGE and p5**3**  Supplementary Information 3
Genes (7): H4C8 HIP1 IWS1 NFE2L1 NKRF PTBP1 UGCG

Column: 41598_2023_30892_MOESM3_ESM.xlsx-GSE5281-Unnamed_1507
Caption: infection (Fig. 1a and Supplementary 1). Pathway Analysis of upregulated genes showed AGE-RAGE and p5**3**  Supplementary Information 3
Genes (7): DRC8 DUSP12 NFE2L2 TFPT TRMT13 TRPM7 ZFAND2A

Column: 41598_2023_30892_MOESM3_ESM.xlsx-GSE5281-Unnamed_1508
Caption: infection (Fig. 1a and Supplementary 1). Pathway Analysis of upregulated genes showed AGE-RAGE and p5**3**  Supplementary Information 3
Genes (6): ARRB2 MAGT1 OFD1 OPA1 TRMT11 ZRANB2

Column: 41598_2023_30892_MOESM3_ESM.xlsx-GSE5281-Unnamed_1509
Caption: infection (Fig. 1a and Supplementary 1). Pathway Analysis of upregulated genes showed AGE-RAGE and p5**3**  Supplementary Information 3
Genes (5): ATR ERBB2 FUNDC2 HRAS SS18

Column: 41598_2023_30892_MOESM3_ESM.xlsx-GSE5281-Unnamed_1510
Caption: infection (Fig. 1a and Supplementary 1). Pathway Analysis of upregulated genes showed AGE-RAGE and p5**3**  Supplementary Information 3
Genes (7): CLASP1 DFFA DNMT3B FUBP1 HBS1L NADK2 RALGPS1

Column: 41598_2023_30892_MOESM3_ESM.xlsx-GSE5281-Unnamed_1511
Caption: infection (Fig. 1a and Supplementary 1). Pathway Analysis of upregulated genes showed AGE-RAGE and p5**3**  Supplementary Information 3
Genes (7): CLIC4 HIF1AN MRPL49 POLQ PSENEN RNPS1 UPP1

Column: 41598_2023_30892_MOESM3_ESM.xlsx-GSE5281-Unnamed_1512
Caption: infection (Fig. 1a and Supplementary 1). Pathway Analysis of upregulated genes showed AGE-RAGE and p5**3**  Supplementary Information 3
Genes (7): CBR1 DIS3L2 FASTKD2 LRRC40 SLC44A1 TAPT1 USP20

Column: 41598_2023_30892_MOESM3_ESM.xlsx-GSE5281-Unnamed_1513
Caption: infection (Fig. 1a and Supplementary 1). Pathway Analysis of upregulated genes showed AGE-RAGE and p5**3**  Supplementary Information 3
Genes (7): BAD FAF1 GFM2 IZUMO4 METTL17 NCK1 PTGR2

Column: 41598_2023_30892_MOESM3_ESM.xlsx-GSE5281-Unnamed_1514
Caption: infection (Fig. 1a and Supplementary 1). Pathway Analysis of upregulated genes showed AGE-RAGE and p5**3**  Supplementary Information 3
Genes (6): ATP5MK GDI2 MRPL44 PARD3B ZFC3H1 ZFP91

Column: 41598_2023_30892_MOESM3_ESM.xlsx-GSE5281-Unnamed_1515
Caption: infection (Fig. 1a and Supplementary 1). Pathway Analysis of upregulated genes showed AGE-RAGE and p5**3**  Supplementary Information 3
Genes (7): DTNBP1 FAF2 ITFG2 PIGC RANGAP1 SLC25A5 ZFAND2B

Column: 41598_2023_30892_MOESM3_ESM.xlsx-GSE5281-Unnamed_1516
Caption: infection (Fig. 1a and Supplementary 1). Pathway Analysis of upregulated genes showed AGE-RAGE and p5**3**  Supplementary Information 3
Genes (7): ARID3B MAGEF1 METTL23 MPND PSMA5 SLC25A4 TSLIG1

Column: 41598_2023_30892_MOESM3_ESM.xlsx-GSE5281-Unnamed_1517
Caption: infection (Fig. 1a and Supplementary 1). Pathway Analysis of upregulated genes showed AGE-RAGE and p5**3**  Supplementary Information 3
Genes (7): EPM2AIP1 HSPE1 METTL22 MZT2A PTS SEC22C SRA1

Column: 41598_2023_30892_MOESM3_ESM.xlsx-GSE5281-Unnamed_1518
Caption: infection (Fig. 1a and Supplementary 1). Pathway Analysis of upregulated genes showed AGE-RAGE and p5**3**  Supplementary Information 3
Genes (7): AMN1 CHMP1B DALRD3 GDAP1 GTF3C2 HINT2 MBLAC1

Column: 41598_2023_30892_MOESM3_ESM.xlsx-GSE5281-Unnamed_1519
Caption: infection (Fig. 1a and Supplementary 1). Pathway Analysis of upregulated genes showed AGE-RAGE and p5**3**  Supplementary Information 3
Genes (6): GTF3C3 HINT3 MEIS2 PSMA3 SANBR XPO5

Column: 41598_2023_30892_MOESM3_ESM.xlsx-GSE5281-Unnamed_1520
Caption: infection (Fig. 1a and Supplementary 1). Pathway Analysis of upregulated genes showed AGE-RAGE and p5**3**  Supplementary Information 3
Genes (7): ATP5MK DPCD GTF3C4 LMNA MBLAC2 NKIRAS1 PIKFYVE

Column: 41598_2023_30892_MOESM3_ESM.xlsx-GSE5281-Unnamed_1521
Caption: infection (Fig. 1a and Supplementary 1). Pathway Analysis of upregulated genes showed AGE-RAGE and p5**3**  Supplementary Information 3
Genes (6): GPBP1L1 GUK1 ITFG2 SSBP1 VAMP1 ZBTB47

Column: 41598_2023_30892_MOESM3_ESM.xlsx-GSE5281-Unnamed_1522
Caption: infection (Fig. 1a and Supplementary 1). Pathway Analysis of upregulated genes showed AGE-RAGE and p5**3**  Supplementary Information 3
Genes (7): DLAT FZR1 ITFG1 METTL8 PIGL PPM1L ZPR1

Column: 41598_2023_30892_MOESM3_ESM.xlsx-GSE5281-Unnamed_1523
Caption: infection (Fig. 1a and Supplementary 1). Pathway Analysis of upregulated genes showed AGE-RAGE and p5**3**  Supplementary Information 3
Genes (6): HIRIP3 HNRNPH3 KANSL1L NDUFB2 PIGG PRMT5

Column: 41598_2023_30892_MOESM3_ESM.xlsx-GSE5281-Unnamed_1524
Caption: infection (Fig. 1a and Supplementary 1). Pathway Analysis of upregulated genes showed AGE-RAGE and p5**3**  Supplementary Information 3
Genes (5): CSTB METTL9 PACRG PPM1K RBBP4

Column: 41598_2023_30892_MOESM3_ESM.xlsx-GSE5281-Unnamed_1525
Caption: infection (Fig. 1a and Supplementary 1). Pathway Analysis of upregulated genes showed AGE-RAGE and p5**3**  Supplementary Information 3
Genes (6): ATP6V0B LMLN POLR1F PPM1E PUF60 TMF1

Column: 41598_2023_30892_MOESM3_ESM.xlsx-GSE5281-Unnamed_1526
Caption: infection (Fig. 1a and Supplementary 1). Pathway Analysis of upregulated genes showed AGE-RAGE and p5**3**  Supplementary Information 3
Genes (6): GPBP1L1 MPP1 PPM1G RSBN1L SRRT TSC22D1

Column: 41598_2023_30892_MOESM3_ESM.xlsx-GSE5281-Unnamed_1527
Caption: infection (Fig. 1a and Supplementary 1). Pathway Analysis of upregulated genes showed AGE-RAGE and p5**3**  Supplementary Information 3
Genes (5): HTT METTL8 PRMT1 RBBP9 SLC31A1

Column: 41598_2023_30892_MOESM3_ESM.xlsx-GSE5281-Unnamed_1528
Caption: infection (Fig. 1a and Supplementary 1). Pathway Analysis of upregulated genes showed AGE-RAGE and p5**3**  Supplementary Information 3
Genes (5): METTL9 OVCA2 RBBP6 SH3BP2 SORBS1

Column: 41598_2023_30892_MOESM3_ESM.xlsx-GSE5281-Unnamed_1529
Caption: infection (Fig. 1a and Supplementary 1). Pathway Analysis of upregulated genes showed AGE-RAGE and p5**3**  Supplementary Information 3
Genes (6): MRPL57 PTGES3 RAB11B TP53INP1 UCHL5 WASF2

Column: 41598_2023_30892_MOESM3_ESM.xlsx-GSE5281-Unnamed_1530
Caption: infection (Fig. 1a and Supplementary 1). Pathway Analysis of upregulated genes showed AGE-RAGE and p5**3**  Supplementary Information 3
Genes (6): KBTBD3 LRRC8D NME1 PSMA7 RAB11A SPAG7

Column: 41598_2023_30892_MOESM3_ESM.xlsx-GSE5281-Unnamed_1531
Caption: infection (Fig. 1a and Supplementary 1). Pathway Analysis of upregulated genes showed AGE-RAGE and p5**3**  Supplementary Information 3
Genes (5): CAPZA1 LRRC8B MRPL55 RHOB TXNRD2

Column: 41598_2023_30892_MOESM3_ESM.xlsx-GSE5281-Unnamed_1532
Caption: infection (Fig. 1a and Supplementary 1). Pathway Analysis of upregulated genes showed AGE-RAGE and p5**3**  Supplementary Information 3
Genes (6): ATP9B CAPZA2 GGA1 NBR1 PRPF18 RNF25

Column: 41598_2023_30892_MOESM3_ESM.xlsx-GSE5281-Unnamed_1533
Caption: infection (Fig. 1a and Supplementary 1). Pathway Analysis of upregulated genes showed AGE-RAGE and p5**3**  Supplementary Information 3
Genes (5): EXTL2 KDM1A RNF26 SH2B2 STRAP

Column: 41598_2023_30892_MOESM3_ESM.xlsx-GSE5281-Unnamed_1535
Caption: infection (Fig. 1a and Supplementary 1). Pathway Analysis of upregulated genes showed AGE-RAGE and p5**3**  Supplementary Information 3
Genes (6): COTL1 CWC27 GGA3 MBOAT2 PTPN11 RHOQ

Column: 41598_2023_30892_MOESM3_ESM.xlsx-GSE5281-Unnamed_1536
Caption: infection (Fig. 1a and Supplementary 1). Pathway Analysis of upregulated genes showed AGE-RAGE and p5**3**  Supplementary Information 3
Genes (6): PNRC2 PSMB2 PTPN2 TATDN1 TOMM40 TRAPPC12

Column: 41598_2023_30892_MOESM3_ESM.xlsx-GSE5281-Unnamed_1537
Caption: infection (Fig. 1a and Supplementary 1). Pathway Analysis of upregulated genes showed AGE-RAGE and p5**3**  Supplementary Information 3
Genes (6): APC CCNJ CERT1 PBLD PSMB3 TRAPPC11
